Gene lists read by software from the paper's tables and supplementary files (Rummagene). Names were converted to human gene symbols, whatever the organism studied; row order is not kept.

Genes (5): ADARB2, CHP1, CHP2, SKI, TPR
Column: pone.0104982.s005.pdf-0-Abbreviation; pone.0104982.pdf-0-Locus
Caption: Based on a comparison of transcriptomic data (see **FILE S2**)  Additional molecular methodology including RNA extraction and sequencing, primer design, PCR conditions, and Sanger sequencing. Supplemental table including locus and primer information.(PDF)  Click here for additional data file

Paper: PMC4140732
